Paper: PMC11391269
Gene lists read by software from the paper's tables and supplementary files (Rummagene). Names were converted to human gene symbols, whatever the organism studied; row order is not kept.

Column: MCO2-5-e704-s001.docx-1-Gene
Genes (23): ANG, ANGPT1, BGLAP, CCNE2, CDC25A, CDC25B, CDC25C, CDC6, CDC7, CDK1, CDK2, CDK4, CDK6, CDKN2D, CSF3, DLL4, E2F1, KITLG, MYC, PCNA, PTN, RUNX2, SLIT2
